Paper: PMC10001583
Gene lists read by software from the paper's tables and supplementary files (Rummagene). Names were converted to human gene symbols, whatever the organism studied; row order is not kept.

Column: ijms-24-04322.nxml--Upstream_Regulator
Caption: activation Z scores of greater than 1.5 and p-values of overlap less than 0.05 (**Table 6**)  Upstream regulatorsTGFB1APPIFNGOSMCKAP2LIFNB1ELAVL1CHUKCSF2IL17RASMAD3IL1BAGTVegfARNT2IKBKGSIM1PTGER2MRTFASTAT3ERKTNFRARAEGFIL17AFOXO3PI3K (complex)IL1AIFN-α/βTGFASTAT1BMP4PDGF BBPRLPTGS2CD3
Genes (30): AGT, APP, ARNT2, BMP4, CHUK, CKAP2L, CSF2, EGF, ELAVL1, FOXO3, IFNB1, IFNG, IKBKG, IL17A, IL17RA, IL1A, IL1B, MRTFA, OSM, PRL, PTGER2, PTGS2, RARA, SIM1, SMAD3, STAT1, STAT3, TGFA, TGFB1, TNF
